Gene lists read by software from the paper's tables and supplementary files (Rummagene). Names were converted to human gene symbols, whatever the organism studied; row order is not kept.

Genes (6): CCN2, GAPDH, TGFB1, TGFB2, TGFB3, TNF
Column: 12931_2017_Article_535.nxml--Gene_symbol
Caption: For quantitative detection of mRNA, **1**  Primers for qPCRCTGFreverseGAPDHTGFB1TGFB2TGFB3TNF

Paper: PMC5363056
